Source: Rummagene, which extracts columns of genes from supplementary tables. Genes are given as human symbols even where the study used another organism, and not in the table's order.

Genes (12): APLNR CX3CR1 DIP2A FLT4 GPR35 HCAR1 IL6R MRGPRD NPR3 NTRK2 SUCNR1 TEK
Column: 41392_2024_Article_1841.nxml-Table_5-Exerkine_receptor

Paper: PMC11133400
